Gene lists read by software from the paper's tables and supplementary files (Rummagene). Names were converted to human gene symbols, whatever the organism studied; row order is not kept.

Genes (97): ALS2CL TMEM135 AP1AR EQTN LAMA3 BTBD10 HRH1 ZNF800 AP1S3 ZNF654 LSM5 CCDC175 MRPS33 OCIAD1 SLC30A7 SMIM15 MEAK7 OSBPL3 PI4K2B RSBN1L LRRC19 GNG5 NAPEPLD CLVS1 REEP3 TOR1AIP2 ING3 TMEM106B TMEM170A THAP5 UBA6 PARD6B CD58 RASA1 CAPN2 GULP1 ARHGAP42 GRAMD2B TMEM185A BCL10 LAMB3 SLC25A40 PNPLA8 TM4SF20 OCIAD2 C1GALT1 TMEM60 NEK7 IFNE FDX1 GSAP LAMC2 SLC37A3 RAD50 SEC14L2 INSIG2 CTBS BLZF1 NT5E CHMP2B TXNDC17 SLC25A24 MTPN TMEM243 PHLDA2 TMEM128 SPCS2 ARHGEF35 CBFB SFT2D1 RAC1 SYPL1 UBE2E3 LAMTOR3 TINAGL1 PTPN12 DDX60L FAM111A LAMTOR5 IFT80 TCAF1 ARHGEF5 SLC20A1 UBE2D1 LSM8 TANK STMP1 TMEM41B ITGB8 CMTR2 SCP2 GORAB SREK1 DENND1B CAV2 CAAP1 EFCAB10
Column: ott-11-8491.nxml--Gene_symbol
Caption: Genes positively related to FAM3C from TCGA gastric cancer dataREEP3PAXIP1-AS2CHMP2BSNORA8FLJ44635HRH1THAP5MTPNRAC1RASA1C18ORF32SYPL1PHLDA2CCDC175NEK7SPCS2UBE2E3GULP1BTBD10TMEM185ATXNDC17OCIAD1UBA6AP1ARSLC25A40SEC14L2C1GALT1IFT80OSBPL3CLVS1TINAGL1LRRC19TMEM135CBFBLAMA3LAMC2SCP2UBE2D1SNORD123SREK1TMEM41BTM4SF20INSIG2MRPS33TMEM128GSAPEQTNZNF654PI4K2BTLDC1RSBN1LDDX60LTMEM170ASLC25A24TOR1AIP2NT5EZNF800ARHGEF5BLZF1TCAF1RAD50CAAP1SFT2D1TMEM133MIR4260LOC100130705LSM5GRAMD2BITGB8LAMB3BCL10LAMTOR5TMEM60SMIM15EFCAB10NAPEPLDALS2CLFAM111ADENND1BFDX1LAMTOR3TANKIFNESLC37A3ING3GORABCAV2OCIAD2SLC20A1TMEM243SLC30A7TMEM106BCAPN2GNG5MIR31HGAP1S3PNPLA8LSM8STMP1CTBSARHGEF35CD58CMTR2ANXA2P3PTPN12PARD6B

Paper: PMC6287415
